Paper: PMC4207743
Gene lists read by software from the paper's tables and supplementary files (Rummagene). Names were converted to human gene symbols, whatever the organism studied; row order is not kept.

Column: pone.0110373.pdf-0-Bitter_receptor
Genes (28): TAS2R14, TAS2R16, GNAT3, TAS2R46, GAPDH, TAS2R20, TAS2R4, TAS2R50, TAS2R9, TAS2R5, TAS2R8, TAS2R43, TAS2R45, TAS2R39, TAS2R42, TAS2R19, TAS2R10, TAS2R13, GNAT1, TAS2R38, TAS2R7, TAS2R1, TAS2R30, TAS2R41, TAS2R60, TAS2R40, TAS2R3, TAS2R31
